Gene lists read by software from the paper's tables and supplementary files (Rummagene). Names were converted to human gene symbols, whatever the organism studied; row order is not kept.

Genes (13): MT-ND3, MT-ND6, MT-CO3, MT-ND4, MT-ND2, MT-CO1, MT-ATP8, MT-ND1, MT-ATP6, MT-CYB, MT-CO2, MT-ND4L, MT-ND5
Column: 1471-2164-15-S3-S2-S12.xlsx-Sheet1-Unnamed_1
Caption: alleles and their spread within the 19 populations (Additional File 11 and Additional File **12**)  Additional File 12Functional annotation of non-synonymous mismatches in 943 samples. Predictions of pathogenicity were carried out on 543 non-synonymous mismatches previously filtered, using MutPred [20], Polyphen-2 [21] and SNPs&GO [22] tools. Localization of mismatches, the homoplasmic/heteroplasmic state, the corresponding aminoacid change and nucleotide variability values estimated on nearly 10,000 mitochondrial nucleotide multi-aligned sequences, downloaded from [33], are reported. Above all, MT-ND5 appeared to harbor the highest frequency of non-synonymous changes. All the variants predicted as probably pathogenic by at least one of the abovementioned software (148 homoplasmic and 183 heteroplasmic) show very low variability (mean value = 0.02 for homoplasmic mutations, 0.03 for the heteroplasmic ones). Only 14 non-shared mismatches were predicted as damaging mutations by the three software, and among them the m.3946G>A was also annotated in Mitomap [17] as associated to MELAS  Click here for file

Paper: PMC4083402
